Paper: PMC4666638
Gene lists read by software from the paper's tables and supplementary files (Rummagene). Names were converted to human gene symbols, whatever the organism studied; row order is not kept.

Column: pone.0143804.s009.xlsx-Supplemental_Table_7-Unnamed_3
Caption: FLG, KRTs, and SERPINs were overexpressed in the I-type cases without the early relapse (**S7 Table**)  193 overexpressed genes in I-type ESCCs with no recurrence for 1 year.(XLSX)  Click here for additional data file
Genes (184): A2ML1, ABAT, ACKR1, ACP3, ADGRE1, ADRB2, AIF1L, AK4, ALDH3B2, ALDH7A1, ALOX12B, ALS2CL, ANXA8, ARG1, ARHGEF37, ATP10B, ATP13A5, BBOX1, BSPRY, C19orf33, C1orf116, CALML5, CAPN14, CARD14, CCL28, CD1A, CD24, CEACAM1, CEACAM7, CES2, CFB, CHI3L2, CKMT1A, CLCA4, CLIC3, CNFN, COXFA4L3, CRABP2, CRACDL, CRNN, CRYBG2, CST6, CSTB, CWH43, CXADR, CXCL17, CYP2C18, CYP2J2, CYP4F12, CYSRT1, DEFB1, DEFB124, DEFB4A, DHRS1, DRC11, DSC2, DUOXA1, DUSP22, EHF, EME2, ENDOU, EPB41L1, EPHA4, EPHX2, EPS8L1, EPS8L2, ERBB3, FAM3D, FBXO2, FCER1A, FLG, FMO2, FUT3, GABRP, GIPC2, GJB2, GPR15LG, HES2, HOOK1, HSD17B2, IGFL1, IL1RN, INPP1, ITGB6, KAZN, KCND3, KCTD14, KLB, KLHDC7B, KLK10, KLK5, KLK7, KRT1, KRT24, KRT31, KRT4, KRT78, LTF, LY6D, LY75, LYNX1, LYPD3, MAB21L3, MAB21L4, MMP28, MPZL2, MUC1, NCOA7, NFIX, OCLN, P2RY2, PALMD, PAX5, PCP4L1, PCSK6, PDZD2, PDZK1IP1, PER3, PITX1, PLA2G3, PLAAT1, PNLDC1, PPL, PRLR, PROM2, PRSS12, PRSS27, PTGS1, RAB27B, RBM47, RHBDL2, RHCG, RHEX, RHOV, RIPK4, RNF141, RNF39, S100A14, S100A7, S100A7A, S100A8, S100A9, SAA1, SACK1C, SBSN, SCNN1G, SERPINA3, SERPINB2, SERPINB3, SERPINB4, SFRP1, SH3RF2, SIM2, SLC28A3, SLC37A1, SLC39A2, SLPI, SLURP1, SMIM5, SPINK5, SRD5A1, SSH3, TACSTD2, TENT5B, TF, TGM1, THSD4, TIAM1, TINCR, TLE4, TLR3, TMEM79, TMPRSS11B, TMPRSS11D, TMPRSS2, TTC22, TTC39A, VAV3, WFDC2, WFDC5, WNT4, XDH, ZNF185, ZNF844

Column: pone.0143804.s003.xlsx-Supplemental_Table_1-Unnamed_3
Caption: high or low after treatment in the 19 CR cases, using Student’s t-test (p<0.05) (**S1 Table**)  999 overexpressed genes in 19 post-treatment CR cases.(XLSX)  Click here for additional data file
Genes (937): ABI3BP, ACOD1, ACSL1, ACSL4, ACSL5, ADA2, ADAM19, ADAM33, ADAM8, ADAMDEC1, ADGRA2, ADGRD1, ADGRE1, ADGRE2, ADGRE3, ADGRG3, ADORA2A, ADPRH, ADRA2A, AGTR1, AIF1, AKAP13, AKAP19, AKNA, ALDH3B1, ALOX5, ALPL, AMPD1, AMPD3, ANGPT1, ANGPTL2, ANKRD13A, ANKRD22, ANKRD28, ANKRD44, ANPEP, ANTXR1, ANTXR2, ANXA5, AOAH, AOX1, AP1S2, APBB1IP, APH1B, APOBEC3A, APOBEC3C, APOBEC3G, APOL6, AQP9, ARHGAP15, ARHGAP18, ARHGAP25, ARHGAP26, ARHGAP30, ARHGAP31, ARHGAP6, ARHGAP9, ARHGDIB, ARHGEF10L, ARHGEF2, ARHGEF6, ARID5B, ARL11, ARL6IP5, ARLN, ARRB1, ARRDC2, ASGR1, ASPA, ASPHD1, ATG16L2, ATP6V1B2, ATP8B4, AZI2, B2M, B3GNT7, BACH1, BASP1, BATF2, BATF3, BCAT1, BCL2A1, BCL6, BHLHE22, BHMT2, BICC1, BIN2, BIRC3, BMP2, BMP6, BNC2, BOD1L1, BTK, C11orf21, C1QA, C1QB, C1orf162, C1orf54, C3AR1, C5AR1, C9orf72, CA4, CACNA1C, CALHM6, CAMK2N1, CAMK4, CANX, CAPN5, CARD16, CARD8, CASP1, CASP4, CASP5, CASS4, CCDC68, CCDC69, CCDC9B, CCL13, CCL17, CCL18, CCL23, CCL7, CCL8, CCM2L, CCND2, CCR1, CCR2, CCR6, CCR7, CCRL2, CD14, CD163, CD177, CD1D, CD2, CD209, CD274, CD28, CD300A, CD300LF, CD37, CD38, CD3D, CD44, CD48, CD53, CD68, CD69, CD70, CD72, CD74, CD80, CD83, CD84, CD86, CD93, CD96, CDA, CDC50A, CDKN1A, CEACAM1, CEACAM4, CELF2, CEMIP, CEP85L, CFH, CFLAR, CFP, CHI3L1, CHI3L2, CHN2, CHRDL2, CHST11, CHST15, CLC, CLDN23, CLEC10A, CLEC2D, CLEC4A, CLEC4C, CLEC4D, CLEC4E, CLIC6, CLMP, CLU, CMKLR1, CMTM2, CMTM6, CMTM7, CNRIP1, COL14A1, COL3A1, CORO1A, COTL1, COX7A1, COXFA4L3, CPEB4, CPED1, CPM, CPPED1, CPXM2, CR1, CREB3L2, CREB5, CREM, CSF1R, CSF2RA, CSF2RB, CSF3R, CSGALNACT1, CSRNP1, CST7, CTLA4, CTSH, CTSL, CTSS, CX3CR1, CXCL12, CXCL16, CXCL2, CXCL3, CXCL5, CXCL6, CXCL9, CXCR2, CXCR4, CXorf65, CYBB, CYFIP2, CYGB, CYP26B1, CYP27B1, CYRIA, CYSLTR1, CYTH4, CYTIP, CYTL1, DAB1, DAB2, DAPP1, DAZL, DCLK1, DCN, DCUN1D3, DDR2, DDX60L, DEFA1, DENND1C, DENND2A, DHRS9, DIPK2B, DIRAS3, DMAC2, DMXL2, DNAJC3, DNER, DOCK10, DOCK11, DOCK2, DOCK4, DOCK8, DOK2, DOK3, DOK5, DPEP2, DPP4, DPYD, DRAM1, DUSP4, DUSP5, DUSP6, DYSF, ECM1, ECSCR, EDNRA, EDNRB, EHD1, EMB, EMILIN2, EML1, EMP3, ENC1, ENPP2, ENPP4, ENTPD1, EPB41L3, EPSTI1, EREG, ETS1, EVA1A, EVI2A, EVI2B, EVI5, F13A1, F5, FAM107B, FAM124A, FAM20A, FAM20C, FAS, FAT4, FBLN1, FBLN2, FBN2, FBP1, FCAR, FCER1G, FCGR1A, FCGR2A, FCGR2B, FCGR2C, FCGR3A, FCGR3B, FCGRT, FCHO2, FCN1, FCRLB, FERMT3, FFAR2, FGD2, FGD3, FGD4, FGF2, FGF7, FGFR1, FGL2, FGR, FILIP1, FKBP11, FLI1, FLVCR2, FNBP1, FNDC3B, FOSL2, FOXF1, FPR1, FPR2, FPR3, FSD1L, FTH1, FXYD5, FYB1, FYN, G0S2, GAB3, GABBR1, GADD45B, GALNT15, GALNT5, GAPT, GAS7, GASK1B, GBP2, GBP4, GBP5, GCA, GCH1, GDF15, GDNF, GFPT2, GIMAP1, GIMAP2, GIMAP4, GIMAP5, GIMAP6, GIMAP7, GIMAP8, GK, GK3, GLIPR2, GLRX, GLT1D1, GLUL, GMFG, GMIP, GNA14, GNAI2, GNG2, GNS, GPM6B, GPR171, GPR183, GPR84, GPSM3, GPX3, GRAMD1A, GRK5, GSAP, GYPC, GZMB, GZMK, H2AC7, HAL, HAS2, HAVCR2, HBA1, HBB, HBG1, HCK, HCLS1, HCST, HELB, HGF, HLA-DOB, HLA-DPA1, HLA-DPB1, HLA-DQA1, HLA-DRA, HLA-DRB1, HLX, HMOX1, HNMT, HS3ST3B1, HSD11B1, HSPA6, HTR2A, ICAM1, ICAM2, ICAM3, ICAM4, ID2, IDO1, IDO2, IFFO1, IFI30, IFITM2, IFNG, IGDCC4, IGFBP5, IGFLR1, IGSF21, IGSF6, IKBIP, IKZF1, IL10RA, IL12RB1, IL16, IL18R1, IL18RAP, IL1B, IL1R1, IL1RN, IL21R, IL2RG, IL33, IL4I1, IL6, IL6ST, IL7R, INPP5D, IPCEF1, IRAG1, IRAG2, IRAK2, IRF1, IRF4, IRF7, IRF8, ISG20, ITGA5, ITGAL, ITGAM, ITGAX, ITGB2, ITK, ITM2A, JAK1, JAK2, JAK3, JAML, KALRN, KAT2B, KCNMB1, KCNN4, KCNT2, KCTD12, KDM6B, KL, KLF2, KLHL6, KMO, LAIR1, LAMC3, LAMP3, LAPTM5, LAT2, LATS2, LAX1, LCP1, LCP2, LGALS2, LHFPL2, LIF, LILRA1, LILRA2, LILRA5, LILRA6, LILRB1, LILRB2, LILRB3, LILRB4, LIN7A, LIPG, LITAF, LMCD1, LONRF3, LOXL3, LPAR1, LPAR4, LPIN2, LPL, LPXN, LRG1, LRRC15, LRRC66, LRRFIP1, LRRK2, LRRN3, LRRN4CL, LST1, LY9, LY96, LYN, LYZ, MAFF, MAN1A1, MAP1LC3A, MAP3K7CL, MAP4K4, MARCHF1, MASP1, MCEMP1, MCOLN2, MCTP1, MDFIC, MDM2, MEDAG, MEI1, MEOX1, METRNL, MGLL, MICAL1, MLKL, MMP19, MMP2, MMP8, MNDA, MPEG1, MPP1, MRAS, MRC1, MS4A14, MS4A4A, MS4A6A, MS4A7, MSX2, MT1E, MT1F, MT1G, MT1H, MT1HL1, MT1M, MT2A, MUCL1, MXD1, MYO1F, MYO1G, MYOT, NAALADL1, NABP1, NALF1, NAMPT, NBEA, NCAM1, NCF1, NCF2, NCF4, NCKAP1L, NDNF, NDP, NECTIN3, NEFH, NFAM1, NFATC2, NFE2, NFKBIE, NINJ1, NKAPL, NKG7, NLRC4, NLRP3, NME5, NR4A3, NRCAM, NRP2, NT5E, NTNG2, OLAH, OLIG1, OMG, OSCAR, P2RX1, P2RY13, P2RY14, P2RY8, PADI4, PAG1, PALM2AKAP2, PAPLN, PAPPA, PAPSS2, PAQR8, PARVG, PCNX1, PCSK5, PDE1A, PDE3B, PDE4A, PDE4B, PDE4D, PDE4DIP, PDGFRA, PDK4, PDLIM4, PDZRN3, PECAM1, PELI1, PF4V1, PFKFB3, PHACTR2, PHLDA1, PI15, PID1, PIK3AP1, PIK3CD, PIK3R5, PILRA, PIM2, PIP4P2, PKIG, PLA1A, PLA2G4C, PLAAT4, PLAC8, PLAUR, PLCL2, PLEK, PLEKHO2, PLIN2, PLIN5, PLK3, PLXNA4, PNKD, PNMA2, POU2F2, PPBP, PPIL4, PPP1R16B, PPP1R3B, PRAM1, PREX1, PRF1, PRICKLE2, PRKAR2B, PRKCB, PROK2, PRRX1, PRUNE2, PSTPIP1, PSTPIP2, PTAFR, PTEN, PTGDR, PTGDS, PTGER2, PTGER4, PTGFR, PTGS1, PTPN22, PTPN6, PTPN7, PTPRC, PTPRE, PTPRJ, PTPRM, PTX3, PXDN, PYHIN1, QKI, QPCT, QSOX1, RAB20, RAB24, RAB27A, RAB31, RAB37, RAB39B, RAB8B, RAC2, RASD1, RASGRP1, RASSF2, RASSF4, RBPMS, RCAN1, RFTN1, RGL1, RGS17, RGS18, RGS2, RGS3, RHOG, RHOJ, RHOQ, RHOU, RILPL2, RIN3, RIPK2, RIPOR2, RIPOR3, RNASE2, RNF141, RNF144B, ROBO4, RPS27L, RPS6KA2, RRAD, RRM2B, RSAD2, RTN1, RUNX1T1, S100A12, S100A4, S100A8, SAA1, SAMD4A, SAMD9L, SAMHD1, SAMSN1, SASH3, SAT1, SATB1, SCARF1, SCN1B, SCRG1, SDC2, SEC14L1, SEC24D, SECISBP2L, SECTM1, SELE, SELL, SELP, SELPLG, SEMA4D, SEPTIN6, SERPINA1, SERPINA3, SERPINB1, SERPINB9, SESN2, SH2B3, SH2D1A, SH2D2A, SH3BP5, SH3KBP1, SH3TC1, SHROOM3, SIGLEC1, SIGLEC10, SIGLEC15, SIGLEC7, SIRPA, SIRPB1, SLA, SLA2, SLAMF1, SLAMF6, SLAMF7, SLAMF8, SLC11A1, SLC16A10, SLC16A3, SLC16A4, SLC1A2, SLC22A4, SLC24A3, SLC25A37, SLC2A10, SLC2A13, SLC2A14, SLC2A3, SLC31A2, SLC39A8, SLC41A2, SLC43A3, SLC44A1, SLC7A7, SLC8A1, SLCO1C1, SLCO2B1, SLCO4A1, SLITRK4, SMAP2, SNED1, SNRK, SNX9, SOD2, SORL1, SP110, SP140, SP6, SPAG4, SPATA18, SPOCK2, SPON1, SRGN, SRPX, SRPX2, ST3GAL2, ST3GAL5, ST3GAL6, ST8SIA4, STAMBPL1, STARD8, STAT4, STAT5A, STAT5B, STEAP2, STEAP4, STING1, STK10, STK17B, STX11, SUCNR1, SULT1B1, SYNE3, SYNPO2, SYT11, SYTL3, SYTL4, TAGAP, TARP, TASL, TBX3, TBXAS1, TCEAL7, TCF21, TCIRG1, TENT5C, TET2, TEX11, TFEC, TFPI, TFPI2, TGFBR2, TGM2, THBS1, THEMIS2, TIFAB, TIGAR, TIMP1, TIMP2, TLR1, TLR2, TLR4, TLR8, TM4SF18, TMEFF2, TMEM100, TMEM106A, TMEM140, TMEM158, TMEM176A, TMEM176B, TMEM273, TMEM71, TMEM88, TMT1A, TNFAIP3, TNFAIP6, TNFAIP8, TNFRSF10C, TNFRSF10D, TNFRSF11B, TNFRSF14, TNFRSF1B, TNFRSF6B, TNFSF11, TNFSF12, TNFSF13, TNFSF13B, TNFSF15, TNFSF4, TNFSF8, TNIP1, TNIP3, TOR4A, TP53I3, TPK1, TRAF1, TRAF3IP3, TRAT1, TRIM22, TRIM9, TRPA1, TSPAN11, TSPAN2, TSPAN4, TWIST2, TYROBP, UCP2, UPP1, VAMP5, VAV1, VIM, VNN2, VPS9D1, VSIR, VWCE, VWF, WARS1, WAS, WIPF1, WIPI1, XBP1, YPEL2, ZAP70, ZBP1, ZCCHC24, ZEB2, ZFP36, ZFYVE16, ZMAT3, ZNF101, ZNF280B, ZNF467

Column: pone.0143804.s004.xlsx-Supplemental_Table_2-Unnamed_3
Caption: after treatment in the 19 CR cases, using Student’s t-test (p<0.05) (S1 Table and **S2**)  688 underexpressed genes in 19 post-treatment CR cases.(XLSX)  Click here for additional data file
Genes (648): ABCA12, ABCC5, ACACA, ACE2, ADAM23, ADGRG1, ADGRG6, ADGRL1, ADGRL3, ADH7, AHCY, AHNAK2, AIRIM, AJUBA, AKAP1, AKR1B10, ALDH3A1, ALDH3A2, ALDH3B2, ALDH4A1, ALG1, ALKBH2, ALOX12, ALS2CL, ANK3, ANKEF1, ANKRD18A, ANOS1, ANXA8, AOPEP, AP1M2, ARG2, ARHGAP8, ARHGEF16, ARHGEF26, ARHGEF4, ARHGEF5, ARK2C, ASB2, ATAD2, ATAD5, ATP9A, AUNIP, AURKB, B3GALNT1, B4GALNT1, BAIAP2L1, BCL11A, BCL2L10, BDH1, BEX2, BMP7, BMPR1B, BNC1, BOP1, BRMS1L, BYSL, BZW2, C11orf52, C12orf56, C19orf33, C1QBP, C1orf53, C3orf52, C6orf141, C8orf82, CA9, CAD, CALML3, CALML5, CAMSAP3, CARD10, CASZ1, CBLC, CBR1, CBR3, CCDC138, CCDC150, CCDC85C, CCL28, CCNO, CCT6A, CD1A, CD9, CDC25A, CDC42EP4, CDC50B, CDH1, CDH3, CDHR1, CDK6, CDKN2C, CDS1, CEL, CELSR1, CELSR2, CELSR3, CENPQ, CENPU, CEP70, CEP72, CERS3, CERS4, CFAP20DC, CFAP251, CHAF1A, CHCHD6, CHML, CHMP4C, CHST1, CKAP2, CKAP2L, CKS2, CLCA2, CLCC1, CLDN1, CLDN4, CLDN7, CLMB, CLSTN2, CMSS1, CNGB1, CNTN1, COL17A1, COL28A1, COL4A5, COQ3, COQ4, CORO2A, CPT1A, CRB3, CRISPLD1, CSAG2, CSE1L, CSRP2, CST1, CTPS1, CTTN, CXCL14, CYC1, CYP24A1, CYP39A1, DAPL1, DCAF13, DDR1, DEFB126, DEPDC1, DEPDC1B, DHCR24, DHCR7, DHRS2, DHRS3, DIAPH3, DKC1, DLK2, DLX4, DNAAF2, DNAJA4, DNAJC11, DNAJC19, DNPH1, DQX1, DSC3, DSG3, DSP, DST, DTD2, DUOX1, DUOXA1, DUS4L, DYNC2I2, E2F8, ECE2, EFNA5, EFS, EGF, EHF, ELAPOR2, ELF3, ELMO3, EMG1, EML5, EMP2, EN2, ENAH, EPB41L4B, EPB41L5, EPCAM, EPHA1, EPN3, EPPK1, ERBB3, ERCC6L, ERG28, ERLIN2, ESCO2, ESRP1, ESRP2, EVPL, EXOSC2, EXOSC5, EXPH5, EZH2, F11R, F12, F2RL1, FABP5, FAM110C, FAM111B, FAM120C, FAM161A, FAM241B, FANCA, FANCB, FASN, FASTKD4, FAT2, FBL, FBXO45, FERMT1, FGD6, FGFBP1, FGFR2, FGFR3, FLRT3, FOXE1, FOXP2, FRAS1, FRK, FXYD3, GALNT13, GALNT3, GART, GAS2L3, GATM, GBP6, GCAT, GFM1, GGH, GHR, GINS3, GJB3, GJB5, GJB6, GPATCH2, GPC1, GPR15LG, GPR87, GPRASP3, GPSM2, GPX2, GRAMD2A, GRB14, GRB7, GRHL2, GRTP1, GSTA4, GSTM1, GSTM2, GTF2IRD1, GTF2IRD2, GTSE1, HACD2, HACD3, HADH, HAS3, HEATR1, HES1, HES2, HLF, HNF4G, HOOK1, HORMAD1, HOXA10, HOXA7, HOXA9, HR, HRK, HS6ST2, HSD17B1, HSD17B6, HSD17B8, HSPA1A, HSPA2, HSPA4L, HSPB1, ID4, IFT122, IGF2BP3, IGFL1, IGSF3, IL20RA, IMPA2, INAVA, IPO4, IRF6, IRX2, IRX4, ITGA6, ITGB4, ITGB6, ITPR3, JAG1, JAG2, JPH1, JUP, KCNK1, KCNK10, KCNQ5, KCTD1, KDF1, KDM1A, KHDC1L, KIAA1958, KIF21A, KIF2C, KLC3, KLF5, KLHL13, KLRG2, KNL1, KREMEN2, KRI1, KRT1, KRT14, KRT15, KRT16, KRT17, KRT18, KRT5, KRT6A, KRT6B, KRTAP4-1, LAD1, LAMA3, LAMB3, LAMC2, LARGE2, LHX2, LIMCH1, LMNB2, LPAR3, LRATD2, LRIG3, LRP4, LRR1, LRRC1, LSG1, LSM5, LSR, LTB4R, LTO1, LY6D, LY6K, LYLDT1, MACROD1, MAGEA11, MAGEA2, MAL2, MAP7, MAP7D2, MARK1, MARVELD2, MARVELD3, MATCAP2, MCM5, MCM6, ME1, MEGF6, MET, MEX3D, MGME1, MIB2, MID1, MIPOL1, MIS18A, MKI67, MMP28, MNS1, MNX1, MORC2, MPZL2, MRPL11, MRPL21, MRPL3, MRPL50, MRPS12, MRPS17, MRPS26, MST1R, MTERF3, MTHFD1, MYBBP1A, MYC, NAV2, NCAPD2, NDC1, NDRG4, NECTIN1, NECTIN4, NEDD4L, NEFL, NELFCD, NELL2, NET1, NGEF, NHSL1, NHSL3, NIFK, NIPAL4, NMB, NMNAT3, NOM1, NPNT, NQO1, NR0B1, NTS, NUCKS1, NUP155, NUP205, NUP62CL, NVL, NXPH4, OCIAD2, OVOL1, OVOL2, P2RY1, PADI3, PAFAH1B3, PAICS, PAIP1, PAK6, PARD3, PARD6B, PARP2, PATJ, PAWR, PAX6, PCCB, PCDH7, PCLO, PDCD2L, PEMT, PER3, PERP, PGRMC1, PHGDH, PHKA1, PIK3C2G, PIR, PITPNM3, PITX1, PKP1, PKP3, PLA2G10, PLAAT1, PLEKHG4, PLEKHG4B, PNPLA3, POLA1, POLE2, POLR1C, POLR1G, PPFIA1, PPIH, PPP1R14C, PPP2R2C, PPP2R3A, PRDX2, PRIMA1, PRKAA2, PRKDC, PRNP, PROM2, PRPF40B, PRRG4, PRSS16, PRSS8, PRXL2A, PSAT1, PSMG4, PTGFRN, PTGR1, PTK2, PTN, PTPRF, PTPRZ1, PTTG1, PUS7, RAB25, RAB38, RAB3IP, RAD51B, RAD54B, RAD54L, RAG1, RANBP1, RAPGEFL1, RASEF, RASL11B, RDH10, RECQL4, RFC2, RHBDL2, RIMS2, RIOK1, RIPK4, RMI2, RNF128, RNF7, RPA1, RPAIN, RPP40, RRP15, RSRC1, RTKN, RTN4R, S100A2, S100A7A, SACK1A, SACK1B, SACK1D, SACK1F, SACK1H, SCAND3, SCD, SCIN, SCNN1A, SCNN1G, SDC1, SDR42E1, SEC14L4, SELENOP, SEMA4B, SERPINB13, SERPINB5, SERTAD4, SESN3, SFN, SH3GL3, SH3RF2, SIRT5, SKA1, SKP2, SLC12A8, SLC16A1, SLC16A14, SLC22A23, SLC25A10, SLC25A21, SLC27A5, SLC2A1, SLC38A1, SLC39A4, SLC6A15, SLC6A2, SLC6A8, SLC7A5, SMC2, SMYD3, SMYD5, SORD, SOWAHC, SOX15, SOX2, SOX6, SOX7, SPATA17, SPINT2, SQLE, SRD5A1, SREBF1, SSRP1, SSX2IP, ST14, ST6GAL2, STAP2, STMN1, STON2, STOX2, SUPT16H, SUSD4, SUV39H2, SYNE2, SYT1, TACSTD2, TATDN1, TBC1D32, TBCE, TCF19, TEAD4, TENM2, TF, TFAP2A, TFB2M, TFCP2L1, TFDP2, THNSL1, THSD4, TINCR, TLCD3A, TMEM106C, TMEM17, TMEM177, TMEM201, TMEM37, TMPRSS4, TNNI3, TNNT1, TNS4, TP53AIP1, TP73, TPD52, TPD52L1, TPPP, TPPP3, TRIM29, TSEN54, TUFT1, UBE4B, UGT1A1, UGT8, UMPS, UNG, URI1, USP31, UTP23, VANGL2, VRK1, VSNL1, WDR4, WDR5, WEE1, WNT3, WNT4, YOD1, ZBTB42, ZBTB7C, ZCCHC4, ZDHHC11, ZIC1, ZNF114, ZNF165, ZNF273, ZNF485, ZNF670, ZNF750, ZSCAN31

Column: pone.0143804.s006.xlsx-S4-Unnamed_3
Caption: and 486 underexpressed genes in the 11 non CR (PR) cases (S3 Table and **S4**)  486 underexpressed genes in 11 post-treatment non CR cases.(XLSX)  Click here for additional data file
Genes (447): AADAC, ABCA13, ABCC1, ABCC5, ACTL6A, ACVR1C, ADCY3, ADGRL3, AKR1C1, AKR1C2, AKR1C3, ALCAM, ALDH5A1, ALG10, ALG10B, AMIGO2, ANGEL2, ANKRD23, ANLN, ANO1, ANP32E, ARHGEF26, ARHGEF39, ARK2C, ARL6IP6, ASPM, ATAD2, AUNIP, AURKA, AURKB, B3GALNT1, B4GALT4, BCL11A, BCL7A, BICD1, BIRC5, BMP7, BMPR1B, BRCA1, BRIP1, BTG3, BUB1, BUB1B, C17orf100, C17orf75, C1QTNF12, C1orf226, CABYR, CACHD1, CATSPER2, CBS, CBX2, CCDC148, CCDC150, CCHCR1, CCNA1, CCNA2, CCNB2, CCNE2, CCNF, CCT6A, CD9, CDC20, CDC42EP4, CDC45, CDC6, CDCA2, CDCA3, CDCA5, CDCA7, CDCA7L, CDK5RAP2, CDKN3, CDT1, CENPA, CENPE, CENPF, CENPI, CENPK, CENPL, CENPM, CENPN, CENPV, CENPW, CEP152, CEP19, CEP55, CEP68, CEP85, CHEK1, CHML, CHODL, CHRM3, CHST1, CILK1, CKS1B, CLDN8, COA6, COCH, CR2, CREB3L4, CSE1L, CSPG5, CXADR, DBF4, DDIAS, DDR1, DDX11, DEPDC1, DEPDC1B, DIPK2A, DLGAP5, DLX1, DLX2, DLX5, DLX6, DMRT2, DNAH14, DNAH17, DSCC1, DTL, DYNC1I1, ECT2, EFNA1, EGFR, EN1, EPHA7, EPHB1, ERICH5, ERLIN2, EXO1, F2RL2, FAM171B, FAM20B, FANCA, FANCI, FAXC, FBXO11, FBXO5, FBXW10, FEN1, FGFBP2, FGFR2, FIGNL1, FIRRM, FOLH1, FOSB, FOXM1, FOXRED2, FREM2, FXR1, FXYD3, FZD10, FZD3, FZD6, FZD7, GABRE, GABRR1, GAL, GCLC, GCLM, GEMIN4, GFM1, GINS1, GINS2, GJA3, GLCE, GLI2, GMPS, GPATCH2, GPC4, GPNMB, GPR158, GPR19, GSTM1, GSTM2, GSTM3, GTF3C2, H4C3, HACD3, HAUS6, HELLS, HEY1, HJURP, HLTF, HMGB3, HMMR, HOXB7, HOXD10, HOXD11, HOXD13, HS6ST2, HSPD1, HSPE1, HTR2C, IBSP, IFT70A, IGF2BP3, IGFBP3, IGSF10, IGSF11, IGSF9, IL17RD, IQGAP3, IRX3, ITPRID2, KCNG3, KCNK1, KCNS3, KIAA1549, KIF14, KIF15, KIF18A, KIF20A, KIF23, KIF2C, KIF4A, KLHL23, KLHL24, KLHL7, KNL1, KNTC1, KPNA2, KRT8, KRTCAP3, LAPTM4B, LIN28B, LRP12, LRP6, LRP8, LRRC34, LSM5, LTO1, LYLDT1, MAD2L1, MAGEA1, MAGEA3, MAGEA6, MAGEB2, MAGEF1, MATN2, MCM10, MCM2, MCM3, MCM4, MCM6, MCM7, MCOLN3, MED30, MELK, MELTF, MEST, MFHAS1, MICAL3, MKI67, MLF1, MLLT11, MND1, MPHOSPH9, MPLKIP, MS4A1, MSH2, MSH6, MSI2, MTARC1, MYBL2, MYEF2, NAP1L2, NAV1, NCAPD2, NCAPG2, NCAPH, NEB, NEDD9, NEIL3, NEK2, NELFCD, NIPSNAP2, NKAIN2, NPEPL1, NRN1, NSD2, NSD3, NTRK2, NUF2, NUP210, NUSAP1, NXPE3, ODC1, OIP5, ORC6, P2RX5, PABPC1L, PABPC4L, PAK2, PANX2, PARP1, PBK, PCDHB5, PCOLCE2, PCSK9, PEX13, PFN2, PGAP1, PHF20, PIGX, PIMREG, PITX2, PLA2R1, PLEKHG4, PLK4, PLPP2, PM20D2, PNO1, POLA2, POLQ, POTEM, PPFIA1, PPP4R4, PRAME, PRC1, PRKDC, PRSS21, PSPH, PTCH1, PTDSS1, PTH2R, PTHLH, PTPRF, PTPRS, PXYLP1, RAB40B, RAD1, RAD51AP1, RADX, RBM11, RCN2, RDH10, RECQL4, RFC3, RFC4, RFC5, RHNO1, RHPN2, RIF1, RIPPLY3, RNASEH2A, RPL39L, RRM2, RSRC1, RUMY1, RYR1, SAMD12, SAPCD2, SCN9A, SCUBE3, SDCCAG8, SELENOI, SEMA6D, SERTAD4, SETD6, SFXN3, SHCBP1, SHISA2, SHOC1, SINHCAF, SIX1, SIX2, SIX4, SLC1A4, SLC1A5, SLC29A2, SLC44A5, SLC47A1, SLC5A12, SLC6A15, SLC6A8, SLCO1A2, SMAD3, SOSTDC1, SOX2, SOX4, SPAG5, SPC25, SPOCK3, ST7L, STIL, SYCP2, SYT1, TARBP1, TBC1D31, TBL1XR1, TBX1, TCF3, TFRC, TICRR, TIMELESS, TK1, TKT, TLCD4, TMEM116, TMEM237, TMEM255A, TMEM97, TMSB15A, TMTC4, TNFRSF18, TOP2A, TOP6BL, TOPBP1, TP63, TPX2, TRIB2, TRIM45, TRIM59, TRIM73, TRIP13, TROAP, TSEN15, TSLP, TSPAN7, TTK, TUSC3, TXNRD1, UBE2C, UBE2T, UCHL1, UGDH, UGT8, UHRF1, UNKL, WASF1, WDHD1, WDR17, WDR72, XCL1, ZC3HAV1L, ZDHHC2, ZDHHC23, ZFP64, ZIC2, ZNF280C, ZNF367, ZNF594, ZNF639, ZNF703, ZNF711

Column: pone.0143804.s007.xlsx-Supplemental_Table_5-Unnamed_3
Caption: activation of cytotoxic T-lymphocytes (CTLs) in a good responder subtype found in this study (**S5 Table**)  234 immune-activation related genes overexpressed in 19 post-treatment CR cases.(XLSX)  Click here for additional data file
Genes (227): AIF1, ARHGEF6, C1QA, C1QB, C2, C3AR1, C4A, CAPN5, CARD16, CARD8, CASP1, CASP4, CASP5, CCL13, CCL17, CCL18, CCL23, CCL7, CCL8, CCR1, CCR2, CCR6, CCR7, CCRL2, CD14, CD163, CD177, CD1D, CD2, CD209, CD274, CD28, CD300A, CD300LF, CD37, CD38, CD3D, CD48, CD53, CD68, CD69, CD70, CD72, CD74, CD80, CD83, CD84, CD86, CD93, CD96, CFH, CFLAR, CFP, CLEC4A, CLEC4C, CLEC4D, CLEC4E, CMKLR1, CMTM2, CMTM6, CMTM7, CPM, CR1, CSF1R, CSF2RA, CSF2RB, CSF3R, CST7, CTLA4, CTSH, CTSL, CTSS, CXCL12, CXCL16, CXCL2, CXCL3, CXCL5, CXCL6, CXCL9, CXCR2, CXCR4, CYBB, CYFIP2, DRAM1, EVA1A, FAS, FCAR, FCER1G, FCGR2A, FCGR2B, FCGR2C, FCGR3A, FCGR3B, FCGRT, GADD45B, GAPT, GBP2, GBP4, GBP5, GPR183, GPSM3, GZMB, GZMK, HLA-DOB, HLA-DPA1, HLA-DPB1, HLA-DQA1, HLA-DRA, HLA-DRB1, ICAM1, ICAM2, ICAM3, ICAM4, IFITM2, IFNG, IGSF6, IL10RA, IL12RB1, IL16, IL18R1, IL18RAP, IL1B, IL1R1, IL1RN, IL21R, IL2RG, IL33, IL4I1, IL6, IL6ST, IL7R, INPP5D, IPCEF1, IRAK2, IRAK3, IRF1, IRF4, IRF7, IRF8, JAK1, JAK2, JAK3, JAM3, LAIR1, LAT2, LCP2, LIF, LILRA1, LILRA2, LILRA5, LILRA6, LILRB1, LILRB2, LILRB3, LILRB4, LONRF3, LOXL3, LY96, MAP1LC3A, MMP19, MMP2, MMP8, MSX2, NCF2, NCF4, NLRC4, NLRP3, P2RY14, PAG1, PAPPA, PF4V1, PHLDA1, PLEK, PPBP, PREX1, PRF1, PRUNE2, PTEN, PTGDS, PTGER2, PTGER4, PTGFR, PTGS1, PTPRM, PXDN, RAC2, RNF144B, S100A8, SAMHD1, SASH3, SECTM1, SELP, SERPINA1, SERPINA3, SIGLEC1, SOD2, SP140, STAT4, STAT5A, STAT5B, STING1, TARP, TBXAS1, TFPI, TFPI2, TGFBR2, TLR1, TLR2, TLR4, TLR8, TNFAIP3, TNFAIP6, TNFAIP8, TNFRSF10C, TNFRSF10D, TNFRSF11B, TNFRSF14, TNFRSF1B, TNFSF11, TNFSF12, TNFSF13, TNFSF13B, TNFSF15, TNFSF4, TNFSF8, TYROBP, WIPI1

Column: pone.0143804.s005.xlsx-S3-Unnamed_3
Caption: extracted 268 overexpressed and 486 underexpressed genes in the 11 non CR (PR) cases (**S3 Table**)  268 overexpressed genes in 11 post-treatment non CR cases.(XLSX)  Click here for additional data file
Genes (242): A2ML1, ABHD5, ABI3BP, ABLIM3, ACSL1, ADAMTSL4, ALDH3B1, AMPD3, ANKRD22, ANKRD35, ANXA3, AOX1, ARHGEF10L, ARK2N, ASPA, ATP6V1B2, BHLHE22, C1orf162, CA12, CA4, CAB39L, CACNA1C, CACNB2, CAMK2N1, CARD16, CASTOR1, CCDC69, CCDC9B, CCL17, CCND2, CD177, CD274, CDA, CDKN1A, CELF2, CES2, CFLAR, CHAC1, CHRDL1, CHRDL2, CISH, CITED2, CLEC4D, CLEC4E, CLEC5A, COXFA4L3, CPEB3, CPEB4, CPM, CPPED1, CPVL, CPXM2, CRACDL, CREBRF, CRIP2, CRISP3, CSRNP1, CUL4B, CXCL12, CXCR2, CYP2C9, CYP3A5, CYP4F22, DAPP1, DCN, DES, DGAT2, DHRS9, DIRAS3, DNAI3, DOCK11, DOCK9, DOK5, DPP4, DUSP4, DUSP5, ECM1, EHD1, EIF4E3, ELAVL2, EMP1, ENC1, EPS8L1, EREG, ETV7, FAS, FCHO2, FFAR2, FGD2, FLG, FLG2, FLNC, FLVCR2, GADD45B, GALNT5, GAS7, GCH1, GCOM1, GDPD3, GGTA1, GK, GK3, GLUL, GNAI2, GPR39, GPX3, H2AC6, HAL, HBB, HPGD, HPSE, IFIT2, IFIT3, IGSF21, IL18BP, IL1RN, IL6ST, INPP5D, IRAK3, IRF1, ITGB2, JAK2, KALRN, KANK2, KAT2B, KCNMA1, KCNMB1, KLHL41, KLK13, KMO, KRT78, LDB3, LILRA6, LMOD1, LPAR1, LPIN2, LRRK2, MAFF, MDM2, MGLL, MINDY1, MKNK1, MPP1, MT1E, MT1G, MXD1, MYH11, MYOCD, NABP1, NCF4, NCOA2, NDNF, NIBAN2, NINJ1, NKTR, NOD2, OLIG1, OSCAR, PADI1, PDE4DIP, PDLIM2, PDZRN3, PDZRN4, PELI1, PHACTR2, PHLDA1, PILRA, PLCD4, PLEK, PPP1R15A, PRICKLE2, PRR15L, PRUNE2, PTAFR, PTEN, PTGDS, PTGS1, PTPRE, PTPRG, QSOX1, RAB24, RAET1E, RGS17, RHOG, RIN3, RNASE7, RNF141, RORA, RPS27L, RRAD, RSPO3, S100A12, SAMHD1, SASH1, SECISBP2L, SECTM1, SERPINB1, SERPINB9, SESN2, SFTA2, SH3BGRL2, SH3BGRL3, SH3BP5, SHROOM3, SLC11A1, SLC16A6, SLC31A2, SNED1, SNX9, SORBS1, SORBS2, SP6, SPATA18, SPINK7, SPNS2, SRPX2, SSTR2, STEAP4, STN1, SULT1B1, SYTL4, TCP11L2, THBS2, TMEFF2, TMEM100, TMEM144, TMOD3, TNIP1, TNKS2, TP53I3, TP53INP2, TPM3, TRIM22, USP15, VAMP5, VASN, VSIR, VWCE, WARS1, ZMAT3, ZNF426, ZNF800

Column: pone.0143804.s008.xlsx-Supplemental_Table_6-Unnamed_3
Caption: actin, or fibronectin were identified to be overexpressed in the early relapse I-type cases (**S6 Table**)  275 overexpressed genes in I-type ESCCs with recurrence within 1 year.(XLSX)  Click here for additional data file
Genes (262): ACTA2, ACTG2, ADAM12, ADAM23, ADAM9, ADAMTS12, ADAMTS2, ADAMTS5, ADGRL3, AEBP1, AKR1C1, ALCAM, ALDH1L2, AMIGO2, ANGPT1, ANTXR1, ANTXR2, APOC1, APOE, ARSB, ARSJ, ASPH, ASPN, B4GALNT1, BAG2, BCAT1, BDNF, BGN, BICC1, BMP6, BMP8B, BNC2, BTBD19, C11orf96, C1QTNF5, C3orf80, C6orf15, CABYR, CACNA2D1, CACNA2D3, CALD1, CBS, CCN1, CCN2, CCN4, CCNA1, CD163, CDH11, CDH2, CENPV, CFAP251, CHN1, CHST7, CHSY3, CNIH3, CNTN1, COCH, COL10A1, COL11A1, COL12A1, COL1A1, COL1A2, COL24A1, COL3A1, COL5A1, COL5A2, COL6A1, COL6A2, COL6A3, COL8A1, CPE, CRACD, CREB3L1, CREB5, CST1, CST4, CTHRC1, CTSK, DACT1, DCN, DIXDC1, DMRT2, DNAJC12, DSEL, DSG2, EDIL3, EDN1, EDNRA, EEF1A1, EFEMP2, EID3, EIF5A2, EMILIN1, ENPEP, EPCAM, EPDR1, EPS8, ESM1, ETV1, EYA4, F2R, F2RL2, FADS1, FAP, FAR2, FARP1, FBN1, FN1, FNDC1, FOXD1, FOXP2, FTL, FUT8, GABARAPL1, GALNT15, GAREM2, GAS1, GASK1B, GATA6, GDF15, GJA5, GJC1, GLI2, GLIS3, GLT8D2, GNG4, GPC6, GPX2, GREM1, GUCY1A1, GUCY1B1, GULP1, GYG2, HBA1, HEPH, HEY1, HMOX1, HOXA10, IGDCC4, IGF2, IGF2BP3, IGFBP3, IGSF10, IRS1, ISLR, ITGA11, ITGBL1, JAKMIP2, JCAD, KIF26B, LAMA2, LAMA4, LAMB1, LIN7A, LMCD1, LRP1, LRP12, LRRC15, LRRC17, LUM, MAP1B, MAP9, MFAP5, MMP11, MMP16, MMP2, MS4A4A, MSANTD3-TMEFF1, MSR1, MSRB3, MTMR11, MXRA8, NAV3, NCEH1, NECTIN3, NEDD4L, NID2, NNMT, NOX4, NRCAM, NUAK1, ODC1, OLFML2B, OLFML3, P3H4, PCOLCE, PDE10A, PDGFC, PDGFD, PDGFRB, PDLIM3, PELI2, PELO, PEX6, PLPP4, PNMA8A, POPDC3, POSTN, PRDM6, PRKD1, PRKG1, PRR15, PRRX1, PRSS23, PXDN, RAB3B, RARRES2, RCN3, RGS16, RGS4, RHOBTB1, RHOBTB3, SDC2, SEC24D, SEMA6D, SFRP4, SGCD, SGCE, SGIP1, SHC1, SHISA2, SIX1, SIX4, SLC35G2, SLC7A11, SLIT2, SMYD3, SPARC, SPATA17, SPOCK1, SPOCK3, SPP1, SRPX2, ST6GALNAC5, SULF1, SVEP1, SYT1, SYTL4, TAGLN, THBS1, THBS2, THY1, TIMP1, TIMP2, TMEM158, TMEM44, TMEM47, TPM1, TREM2, TSPAN18, TTLL7, TUBB2B, TXNRD1, UCHL1, VCAN, VGLL3, WDR72, WNT2, ZBTB10, ZEB1, ZIC2, ZNF469
